Paper: PMC6920350
Gene lists read by software from the paper's tables and supplementary files (Rummagene). Names were converted to human gene symbols, whatever the organism studied; row order is not kept.

Column: 41598_2019_Article_55983.nxml--Gene_symbol
Caption: cells stimulated with IFNγ either in the presence or absence of 50 µM of NOD2**1**  Enlisted are genes with nominal significance (p-value (-Log10) >1,66 and fold change (Log2) of at least 1CX3CL1IDO1HLA-DOACIITAIFI30IFIT3HLA-DPA1HLA-DMBIFI44LHLA-DMAHLA-DPB1IRF1CD74IFI35HLA-DPB2HLA-DRAIFIT2HLA-DRB1TAP1IFI44
Genes (19): CD74, CIITA, CX3CL1, HLA-DMA, HLA-DMB, HLA-DOA, HLA-DPA1, HLA-DPB1, HLA-DRA, HLA-DRB1, IDO1, IFI30, IFI35, IFI44, IFI44L, IFIT2, IFIT3, IRF1, TAP1
